Source: Rummagene, which extracts columns of genes from supplementary tables. Genes are given as human symbols even where the study used another organism, and not in the table's order.

Genes (22): SLC22A3, SLC22A23, SLC22A14, SLC22A24, SLC22A5, SLC22A15, SLC22A11, SLC22A10, SLC22A13, SLC22A17, SLC22A6, SLC22A16, SLC22A31, SLC22A8, SLC22A1, SLC22A25, SLC22A7, SLC67A1, SLC22A2, SLC22A4, SLC22A12, SLC22A9
Column: v1.xml-Table_1-Gene_symbol

Genes (12): SLC22A8, SLC22A25, SLC22A4, SLC22A17, SLC22A16, SLC67A1, SLC22A15, SLC22A12, SLC22A7, SLC22A9, SLC22A5, SLC22A13
Column: v1.xml-Table_1-Common_name

Paper: PMC6225997
